Paper: PMC8953349
Gene lists read by software from the paper's tables and supplementary files (Rummagene). Names were converted to human gene symbols, whatever the organism studied; row order is not kept.

Column: ijms-23-03031.nxml--Related_Process
Caption: defense, growth and development, hormone signaling, and temperature response (summarized in Figure 1 and **Table 1**)  Summary physiological processes involved in plant NPCImmune defenseNUP160Seh1NUP85HOS1NUP205KA120IMP-α3IMP-αXPO4CPR5NUP54NUP58NUP98NUP82NUP136NUANUP88GLE1Plant growth and developmentNUP1NUP62LONO1hormone signalingTemperature responseNUP96NUP133
Genes (13): GLE1 NUP133 NUP160 NUP205 NUP54 NUP58 NUP62 NUP85 NUP88 NUP98 SEH1L SYNE2 XPO4
